Gene lists read by software from the paper's tables and supplementary files (Rummagene). Names were converted to human gene symbols, whatever the organism studied; row order is not kept.

Genes (674): FGFR2, NODAL, ACSM6, HS6ST3, KCNS1, GPR149, BCR, CYP2C19, SMO, SPATA2, SCN3A, AKT1, MYCL, ESR1, TSHR, MET, GATA2, LRP2, MCAT, RBM15B, NPEPL1, TECPR2, CHADL, GRAP, BANP, NOLC1, TMED10, SH2D4B, SLC2A5, PIK3CB, ORAI3, NSD2, TMEM219, FLT1, SSBP4, PKHD1, PTCH1, IRX1, BRD3, ERCC4, IL21R, CABP5, GNA11, FER1L5, TCF12, BAP1, PCK2, DDAH2, SKOR2, TLL2, MAFB, PTEN, ERCC1, REL, ACVR2A, RBM28, SLC25A37, IRS2, FAM241B, HOOK3, PTPN11, ARID2, TOR2A, MEN1, BLNK, SLC39A13, URB1, XPA, AP2A1, OTOG, TIMP3, DAXX, TAL1, MAGI1, KEAP1, SMARCA4, ING4, GNL1, FOXL2, TGFBR2, PLAG1, HNF1A, SCAF1, BIRC2, B9D2, IDH2, PIK3CA, GPR21, PHLPP2, IGSF9, EPHB6, AKT2, HSH2D, AKAP13, SF3B1, SLC22A7, AFF3, PAX3, SPPL2B, SERPINA3, FLT3, HLX, SCN4B, KRAS, ETS1, LTK, LPP, JUN, AR, SNX33, LAMB2, EXT1, ROS1, MARK1, DDIT3, HOXD1, NSD1, SORBS1, PIK3R1, MYO1F, BCL11A, SOCS1, CDH20, MEGF8, GBA2, GALNT9, TET2, DST, EML4, TRRAP, GPRIN2, FLG, ERG, TGM7, TET1, ADGRB3, SLC46A1, ARNT, POFUT4, PIK3CD, HLF, HSP90AA1, UBE2O, MAP2K2, DHX36, LRRN4, HCAR1, THBS1, SLCO3A1, SLC29A1, GPT, NOTCH4, MYO15B, LENG9, CDK12, AXL, TRPM2, NACC1, TRIM24, FGL2, PCDHA2, SLC6A6, ARID1A, TONSL, KLHL31, EXD3, NCOA4, PPFIA3, MALT1, CSK, RNF2, ATRX, OBSCN, CATSPER1, ADAMTS10, HERC2, C2CD2L, FANCC, BCL2L1, DLG4, PAK3, MOGAT3, SF1, XPO1, KAT6A, PSIP1, NFE2L2, EFCAB12, VPS25, NUP98, IL2, CDKN2A, ICAM1, ATR, CDK8, NTRK3, RNASEL, MSH2, BTG2, FYCO1, PTGS2, TCF4, SMARCB1, NOTCH1, CTSW, HRAS, TSC1, NOTCH2, MTR, MBD1, DBNL, SNX29, FOXP1, BRIP1, PPP4R1, CCND1, ATP2B3, WDR81, ACBD4, TLX1, ITGA10, ERCC3, MAML2, WRN, NKX2-1, NPM1, THNSL2, MUTYH, ASXL1, BCL6, IKBKE, CARD11, NCOA1, UBR5, LAMP1, PER1, SYNPO, UNCX, FOXP4, CDH23, AMER1, CREBBP, MAF, SEZ6, FLCN, ZBTB18, ZNF608, GNAZ, PAX8, GYS1, RET, EGFR, APC, MEGF6, OBSL1, TBX6, EPHB4, CERCAM, FN1, NLRP1, SPTB, KRT38, MYO5B, CHD3, CSMD3, KLF6, ITGAE, FLI1, CACNA1E, GNAS, BTK, PI16, MITF, EXT2, FGFR1, MRTFA, WDR97, EPHA7, CDH2, AURKB, PRKAR1B, PIK3CG, CSF1R, RUNX1, MUC5B, TSC2, PIK3R2, BCORL1, PTPN21, ATM, RAB11FIP4, PLCG1, ADGRL3, SRRM4, HGH1, ITGB3, CRBN, STK36, C6orf132, MRE11, PIM1, ESRRB, ADORA1, ADCY7, NACA, ITGB2, MPL, MYH11, MARK4, SYK, MAGEA1, B4GALT2, CAD, SPIRE2, KDM5C, RARA, METTL13, SYMPK, BMP7, CFAP92, EZH2, ERBB2, MLLT10, MAST3, DEK, SYNE1, CDH1, ADGRA2, CYP2D6, MAP2K4, PPRC1, WAS, KRTAP1-4, ABCA2, EHD1, MISP, TOP1, NOC2L, ETV1, ARHGAP23, ITGA9, MTRR, NKPD1, PDGFRA, FANCG, CDC73, KRTAP5-1, GPC1, BRAF, MATN3, TPR, PCDHA10, TBC1D24, PTPRT, SMUG1, PHOX2B, OPA3, CILK1, EP400, GHDC, MSH6, PRKDC, ACKR5, PAX5, AKT3, PDZRN3, EP300, KIF21B, RAI1, TCL1A, PRKACG, NUMA1, MMP2, ULK1, VHL, ADAMTS13, UNC13A, JAK2, TMEM184B, PITPNM1, COL1A1, HSP90AB1, PBX1, CANT1, TGM4, ZNF536, GDNF, DPYD, ERCC2, GNMT, IL7R, RECQL4, FGFR3, NTRK1, SLC35A2, RUNX1T1, CCNE1, CEMIP2, KCTD11, GOPC, CIC, PDGFRB, NECAB2, AFF1, GPR157, MICALL2, CELSR2, TSPAN17, MMP28, ERBB3, RAPGEF3, SRC, BRPF3, ARHGAP39, CEBPA, NINL, BAHD1, ZBTB49, RPS6KA2, PGLYRP1, LLGL2, RASA3, GUCD1, KMT2A, SLC27A4, CDKN2B, TBX22, PTPRD, FANCF, KMT2D, SOX21, CDH5, TAF1, CD79A, MYB, SGF29, ACTR3B, SDHA, CELA2A, RAB3GAP2, USP9X, LCK, PIP5K1C, PARP1, BUB1B, BIRC3, IKBKB, KIAA2012, PLEKHG5, NUP214, JCAD, IQSEC2, MN1, IL6ST, IFITM1, ST6GALNAC4, ANPEP, SMAD4, IKZF1, TP53, SNRNP200, NBN, MYCN, VARS1, KMT2C, FH, BEST4, BCL11B, FNDC3A, ABCC5, RING1, TLR4, PRKCQ, INTS1, FDXR, EPHB1, POM121L2, INSRR, TCF7L1, KDM6A, ERBB4, IGF2R, RAP1GAP, SCN1B, FOXO1, CPTP, PPP2R1A, PPM1E, ALK, OTOF, MMP11, CDK6, NFKB1, SH2D3A, POU5F1, AURKC, TNK2, TRIP11, CA7, JAK3, SOX8, CTNNB1, NR3C2, CFAP46, RB1, NFKB2, CRKL, LHX9, FMOD, NAV2, RRM1, KIT, SH3TC1, PIK3C2B, FZR1, NIN, BCL9, TMEM129, ITPR3, PML, CD79B, CTDSP1, PPARG, COL2A1, CD300LD, RHBDD3, G6PD, MYOM2, HR, PAPLN, MACIR, TP73, SLC6A18, DDX54, AKAP9, NCOA2, FBXW7, SDHD, HMOX2, EPHA2, NF1, CNP, KAT6B, SOX2, TIAM1, RALGDS, GNAQ, CYLD, PRLR, SGK1, PAX7, NINJ2, ZMIZ2, BCL2, MUC1, GATA3, FANCA, ABL2, ATG2B, IDH1, RNF213, IRF4, BCL3, CD70, CHEK2, MAP3K7, KCNK10, ECE1, PALB2, LIFR, LRP1B, MFSD12, PRKAR1A, STRN4, TNFAIP3, STK11, DDB2, TMC3, KATNAL2, PAQR9, EZH1, DDR2, MYC, IGF1R, ACP5, SRCIN1, HOXB8, ADAMTS20, HTR1B, IQGAP3, REM2, MYD88, SETD2, JAK1, MAP2K1, DPH2, FOXQ1, CRTC1, CDH11, PRKG1, BLM, TFE3, SERTAD3, MTOR, SLC1A5, ABL1, XPC, SKIC2, GATA1, CYFIP2, ZFAT, DICER1, SAMD9, RAPGEF6, NF2, TAF1L, TCF3, ZNF521, GRM8, LTF, CMPK1, GPAA1, RAD50, PTGES2, DNMT3A, KDR, RIPK1, MYH9, USP19, MDM4, NCOR2, HSD17B1, PRSS2, PPIL2, TENT5B, PRDM1, MAPK8, BEND3, HIF1A, EPHA3, BCL2L2, SLC9A3, NR1H2, FLT4, DCC, IL1B, FAT3, SERPINF2, SHC2, ETV4, BMPR1A, SF3B2, ATP1B3, SRCAP, KNL1, MLYCD, CBL, PBRM1, POT1, MAPK1, TCF7L2, DENND5A, APLP1, SOX11, MLH1, SMAD2, DEDD2, LILRB1, FGFR4, FANCD2, WT1, TRIM33, MUC16, ARHGEF10L
Column: 41598_2020_79195_MOESM2_ESM.xlsx-Suppl_table_2-Unnamed_9
Caption: The study design was shown in Fig. **1**  Supplementary Tables

Genes (25): AXL, ATR, AKT2, ARID1A, AFF1, ADAMTS20, ARNT, ALK, AR, APC, AKAP9, ATF1, AKT1, ATRX, ABL1, AKT3, ABL2, ARID2, AURKC, AFF3, ATM, ACVR2A, ASXL1, AURKA, AURKB
Column: 41598_2020_79195_MOESM2_ESM.xlsx-Supple_table_5-Unnamed_1
Caption: The study design was shown in Fig. **1**  Supplementary Tables

Genes (23): BCL11A, BCL3, BIRC2, BMPR1A, BRIP1, BTK, BRD3, BCL6, BCL11B, BIRC5, BCL2, BIRC3, BCL10, BCR, BRAF, BAP1, BCL9, BCL2L1, BCL2L2, BLNK, ADGRB3, BUB1B, BLM
Column: 41598_2020_79195_MOESM2_ESM.xlsx-Supple_table_5-Unnamed_2
Caption: The study design was shown in Fig. **1**  Supplementary Tables

Genes (40): CARD11, CDK8, CD79B, CRBN, KNL1, CDH1, CYP2C19, CDH20, COL1A1, CRTC1, CCNE1, CSMD3, CHEK1, CDKN2B, CDK12, CMPK1, CYP2D6, CREB1, CRKL, CDH11, CDH2, CDC73, CCND2, CDK4, CDKN2A, CYLD, CDH5, CIC, CHEK2, CCND1, CTNNB1, CREBBP, CSF1R, CBL, CEBPA, CDK6, CTNNA1, CD79A, CDKN2C, CKS1B
Column: 41598_2020_79195_MOESM2_ESM.xlsx-Supple_table_5-Unnamed_3
Caption: The study design was shown in Fig. **1**  Supplementary Tables

Genes (10): DDB2, DPYD, DST, DCC, DICER1, DAXX, DDR2, DEK, DDIT3, DNMT3A
Column: 41598_2020_79195_MOESM2_ESM.xlsx-Supple_table_5-Unnamed_4
Caption: The study design was shown in Fig. **1**  Supplementary Tables

Genes (25): ERBB4, ERBB3, EXT1, ERG, EZH2, EP300, ERCC2, ERCC3, ETS1, ETV1, ERBB2, ESR1, ERCC1, EGFR, ETV4, EXT2, ERCC4, EML4, EPHB6, EPHB1, EP400, ERCC5, EPHA3, EPHA7, EPHB4
Column: 41598_2020_79195_MOESM2_ESM.xlsx-Supple_table_5-Unnamed_5
Caption: The study design was shown in Fig. **1**  Supplementary Tables

Genes (25): FGFR1, FLT4, FANCA, FH, FGFR2, FANCD2, FLT3, FOXP1, FANCC, FOXO3, FBXW7, FOXO1, FANCG, FZR1, AMER1, FN1, FOXL2, FANCF, FGFR4, FLT1, FAS, FLI1, FOXP4, FLCN, FGFR3
Column: 41598_2020_79195_MOESM2_ESM.xlsx-Supple_table_5-Unnamed_6
Caption: The study design was shown in Fig. **1**  Supplementary Tables

Genes (11): GATA2, GUCY1A2, GNAS, GRM8, GDNF, GATA3, ADGRA2, G6PD, GNA11, GNAQ, GATA1
Column: 41598_2020_79195_MOESM2_ESM.xlsx-Supple_table_5-Unnamed_7
Caption: The study design was shown in Fig. **1**  Supplementary Tables

Genes (8): HOOK3, HSP90AB1, HNF1A, HLF, HIF1A, HSP90AA1, HCAR1, HRAS
Column: 41598_2020_79195_MOESM2_ESM.xlsx-Supple_table_5-Unnamed_8
Caption: The study design was shown in Fig. **1**  Supplementary Tables

Genes (20): IL6ST, IGF2, ITGA10, ITGB2, IGF2R, ING4, IGF1R, ITGB3, IL2, ITGA9, IKZF1, IL21R, IKBKB, IDH1, CILK1, IKBKE, IL7R, IRS2, IRF4, IDH2
Column: 41598_2020_79195_MOESM2_ESM.xlsx-Supple_table_5-Unnamed_9
Caption: The study design was shown in Fig. **1**  Supplementary Tables

Genes (9): KDR, KAT6A, KIT, KAT6B, KDM5C, KEAP1, KLF6, KRAS, KDM6A
Column: 41598_2020_79195_MOESM2_ESM.xlsx-Supple_table_5-Unnamed_11
Caption: The study design was shown in Fig. **1**  Supplementary Tables

Genes (9): ADGRL3, LTK, LCK, LRP1B, LIFR, LAMP1, LTF, POT1, LPP
Column: 41598_2020_79195_MOESM2_ESM.xlsx-Supple_table_5-Unnamed_12
Caption: The study design was shown in Fig. **1**  Supplementary Tables

Genes (43): MAGI1, MAML2, KMT2A, MARK1, MN1, MAF, MEN1, MET, MTOR, MRE11, MDM4, KMT2C, MUC1, MMP2, MUTYH, MAP2K4, MBD1, MSH2, MAPK1, MYH9, MAGEA1, MYD88, MTRR, MYCN, MLLT10, MYCL, MLH1, MPL, MAP3K7, MYH11, MARK4, MAFB, MCL1, MITF, MDM2, MAP2K1, MTR, MALT1, MAPK8, MAP2K2, MSH6, MYC, MYB
Column: 41598_2020_79195_MOESM2_ESM.xlsx-Supple_table_5-Unnamed_13
Caption: The study design was shown in Fig. **1**  Supplementary Tables

Genes (23): NBN, NSD1, NCOA4, NTRK1, NF1, NRAS, NLRP1, NIN, NOTCH2, NKX2-1, NCOA2, NCOA1, NTRK3, NUP214, NPM1, NUP98, NFKB1, NOTCH1, NFE2L2, NOTCH4, NFKB2, NUMA1, NF2
Column: 41598_2020_79195_MOESM2_ESM.xlsx-Supple_table_5-Unnamed_14
Caption: The study design was shown in Fig. **1**  Supplementary Tables

Genes (44): PDGFB, PMS2, PIK3R1, PRKAR1A, PGAP3, PDGFRB, PTGS2, PLAG1, PIM1, PBRM1, PTPRD, PAX8, PDE4DIP, PLCG1, PDGFRA, PTCH1, PALB2, PPARG, PTPN11, PHOX2B, PLEKHG5, PRKDC, PIK3CB, PTEN, PRDM1, PAX7, PSIP1, PIK3CA, PAK3, PKHD1, PER1, PIK3R2, PAX3, PPP2R1A, POU5F1, PIK3CG, PARP1, PML, PIK3C2B, PIK3CD, PTPRT, PAX5, PMS1, PBX1
Column: 41598_2020_79195_MOESM2_ESM.xlsx-Supple_table_5-Unnamed_15
Caption: The study design was shown in Fig. **1**  Supplementary Tables

Genes (17): REL, RARA, RAF1, RNF2, RHOH, ROS1, RPS6KA2, RUNX1T1, RNF213, RRM1, RNASEL, RAD50, RB1, RALGDS, RET, RECQL4, RUNX1
Column: 41598_2020_79195_MOESM2_ESM.xlsx-Supple_table_5-Unnamed_16
Caption: The study design was shown in Fig. **1**  Supplementary Tables

Genes (27): SF3B1, SEPTIN9, SOX11, SSX1, SMARCA4, SDHB, SOX2, SYNE1, STK36, SOCS1, SMAD4, SMARCB1, SMUG1, SRC, SDHD, SGK1, SH2D1A, SDHC, SDHA, SETD2, SBDS, SMO, SYK, SAMD9, SMAD2, STK11, SUFU
Column: 41598_2020_79195_MOESM2_ESM.xlsx-Supple_table_5-Unnamed_17
Caption: The study design was shown in Fig. **1**  Supplementary Tables

Genes (31): THBS1, TGM7, TCF7L2, TAL1, TFE3, TSHR, TAF1L, TRIM24, TCL1A, TNK2, TET2, TNFRSF14, TET1, TNFAIP3, TCF7L1, TLX1, TSC1, TIMP3, TPR, TRIP11, TRRAP, TOP1, TAF1, TSC2, TGFBR2, TBX22, TLR4, TCF12, TRIM33, TCF3, TP53
Column: 41598_2020_79195_MOESM2_ESM.xlsx-Supple_table_5-Unnamed_18
Caption: The study design was shown in Fig. **1**  Supplementary Tables

Paper: PMC7745026
